Paper: PMC3521726
Source: Rummagene, which extracts columns of genes from supplementary tables. Genes are given as human symbols even where the study used another organism, and not in the table's order.

Column: pone.0051878.s008.pdf-0-Gene
Caption: For each sample 12.5 ng cDNA or 100 ng DNA and 0.6 µmol/l primers (**Table S2**)  Primer sets for qPCR. (PDF)  Click here for additional data file
Genes (7): GDF3 PROM1 DES HPRT1 SYNM GFAP RPS6

Column: pone.0051878.s007.pdf-0-Gene
Caption: performed according to standard protocols using the 2xPCR Master Mix (Fermentas), 0.8 µmol/l primers (**Table S1**)  Primer sets for RT-PCR. (PDF)  Click here for additional data file
Genes (19): HHEX ONECUT1 BMPER MCAM BDNF ALB SOX9 CXCR4 GDF3 ITGB1 CYP7A1 DES PROM1 RUNX1 GJB1 GFAP NT5E CLEC11A NES
